Paper: PMC9734053
Gene lists read by software from the paper's tables and supplementary files (Rummagene). Names were converted to human gene symbols, whatever the organism studied; row order is not kept.

Column: 41380_2022_1710_MOESM1_ESM.xlsx-STable1_SNPs_v7-Unnamed_6
Caption: associations. Supplementary Figs. 1–7 show Manhattan plots of all genomic associations and Supplementary Table **S1**  Supplementary tables S1-S6
Genes (36): ACTN2, AGXT2, ALS2, APOC1, CALN1, CDH18, CHODL, DRC4, ETV6, FNDC3B, GLT8D1, GNL3, ITIH1, ITIH3, ITIH4, MPPED1, NECTIN2, NEK4, NT5DC2, PBRM1, PCDH15, PCIF1, PRKAG2, PTPRK, RBFOX1, RFX3, RGS7BP, RUNX1T1, SPCS1, SPIRE2, STAB1, TAGLN3, TOMM40, UQCC5, ZFP36L1, ZNF335

Column: 41380_2022_1710_MOESM1_ESM.xlsx-STable2MAGMA_Gene-based_results-Unnamed_1; 41380_2022_1710_MOESM1_ESM.xlsx-STable2MAGMA_Gene-based_results-Unnamed_10
Caption: associations. Supplementary Figs. 1–7 show Manhattan plots of all genomic associations and Supplementary Table **S1**  Supplementary tables S1-S6
Genes (15): AGXT2, APOC1, CALN1, GLT8D1, GNL3, ITIH1, ITIH3, ITIH4, MUSTN1, NEK4, NT5DC2, PBRM1, STAB1, TOMM40, UQCC5

Column: 41380_2022_1710_MOESM1_ESM.xlsx-STable5Functionality_of_the_SNP-Unnamed_3
Caption: associations. Supplementary Figs. 1–7 show Manhattan plots of all genomic associations and Supplementary Table **S1**  Supplementary tables S1-S6
Genes (8): APOC1, CDH18, ITIH1, ITIH4, NT5DC2, PBRM1, PCDH20, STAB1

Column: 41380_2022_1710_MOESM1_ESM.xlsx-STable5Functionality_of_the_SNP-Unnamed_20
Caption: associations. Supplementary Figs. 1–7 show Manhattan plots of all genomic associations and Supplementary Table **S1**  Supplementary tables S1-S6
Genes (7): DUSP7, GLT8D1, GLYCTK, GNL3, ITIH4, POC1A, PPM1M

Column: 41380_2022_1710_MOESM1_ESM.xlsx-STable6Chromatin-chromatin_inte-Unnamed_16; 41380_2022_1710_MOESM1_ESM.xlsx-STable6Chromatin-chromatin_inte-Unnamed_17
Caption: associations. Supplementary Figs. 1–7 show Manhattan plots of all genomic associations and Supplementary Table **S1**  Supplementary tables S1-S6
Genes (10): CDH18, CLPTM1, PBRM1, PPM1M, PVR, RBM5, SFMBT1, SPCS1, TDRD3, ZNF225

Column: 41380_2022_1710_MOESM1_ESM.xlsx-STable7SPrediXcan-Unnamed_2
Caption: associations. Supplementary Figs. 1–7 show Manhattan plots of all genomic associations and Supplementary Table **S1**  Supplementary tables S1-S6
Genes (53): ARSA, BSG, CANX, CYSTM1, DRC4, DRICH1, GLYCTK, GNL3, GPX1, INKA1, IP6K1, ITIH4, KLHDC8B, KNOP1, MC1R, MCL1, ME3, MMP19, MST1, MST1R, MUSTN1, NEK6, NFYB, NMNAT3, PCBP4, PCDHA10, PDZD8, PLTP, POC1A, PTPRK, RAB11FIP5, RAD17, RBM6, RELT, RNF123, SDC4, SEMA3F, SFMBT1, SLC18A2, SLC9A8, SMIM30, SMYD5, SNX21, SPCS1, SRA1, STIMATE, SYNE2, TET2, TLCD2, TMEM184B, UBA7, VSX1, ZNF749

Column: 41380_2022_1710_MOESM1_ESM.xlsx-STable8_SNPs_combined_analysis-Unnamed_7
Caption: associations. Supplementary Figs. 1–7 show Manhattan plots of all genomic associations and Supplementary Table **S1**  Supplementary tables S1-S6
Genes (16): CALN1, CDH18, CHODL, FNDC3B, GRIK2, HEATR1, ITIH3, NRXN1, NT5DC2, OLFM3, OTULIN, PBRM1, SOX13, STAB1, THSD7B, TOMM40

Column: 41380_2022_Article_1710.nxml--Unnamed_6
Caption: memory tests used in the different cohorts, we performed sample-size based meta-analyses using METAL [2**1**]  Meta-analyses results of lead SNPs for verbal short-term memory, paragraph recall, and verbal learning in discovery, replication, and combined samples (N = 53,637)Nearby geneNT5DC2STAB1ITIH4CDH18APOC1−“−PVRL2
Genes (6): APOC1, CDH18, ITIH4, NECTIN2, NT5DC2, STAB1
